Paper: PMC9634635
Gene lists read by software from the paper's tables and supplementary files (Rummagene). Names were converted to human gene symbols, whatever the organism studied; row order is not kept.

Column: DataSheet_1.xlsx-Results-Table_S1_Mutation_profiles_of_patient_pretreatment_patient_resistant_PDX_pretreatment_and_PDX_resistant_samples
Caption: from patient and PDX models. Mutations and frequency of each gene are listed in **Supplementary Table S1**  Click here for additional data file
Genes (25): PKHD1, CAD, PBX1, MET, ZFHX3, KMT2C, CDH11, CSF1R, MTOR, BRCA1, LRRK2, PRSS1, APH1A, SMG1, LRP1B, APC, SPTA1, USP9X, RASA1, GRIN2A, KLF5, ARID3A, TP53, RAD54L, MYH11
